Paper: PMC11545288
Gene lists read by software from the paper's tables and supplementary files (Rummagene). Names were converted to human gene symbols, whatever the organism studied; row order is not kept.

Column: foods-13-03379.nxml-Table_6-Target
Genes (10): MMP9 AR GSK3B CDK2 RELA NFE2L2 STAT3 PTGS2 HSP90AA1 MET
